Paper: PMC10105111
Source: Rummagene, which extracts columns of genes from supplementary tables. Genes are given as human symbols even where the study used another organism, and not in the table's order.

Column: MDC3-10-670-s001.docx-0-Gene
Caption: Table 1. Literature review  Click here for additional data file
Genes (11): FXN, SMN1, CTSF, SETX, PINK1, ATP7B, SACS, PYGM, ABCC6, SLC52A3, PRKN
